Paper: PMC7786996
Source: Rummagene, which extracts columns of genes from supplementary tables. Genes are given as human symbols even where the study used another organism, and not in the table's order.

Column: 13059_2020_2223_MOESM2_ESM.xlsx-hg19_illumina-Unnamed_10; 13059_2020_2223_MOESM2_ESM.xlsx-hg38_liftover_PAMES-Unnamed_10
Caption: Thirdly, for the remaining 465**2**  Additional file 2. Supplementary file
Genes (121): ADAMTS1 ADCY9 AIM2 ANTXRL AQP11 ASIC2 ATP6V1G1 ATP8B4 BMPER C1orf35 CACNA1E CACNA2D4 CCDC172 CCKBR CD6 CDH13 CDH22 CDHR1 CEP70 CNTNAP4 COQ5 CRIM1 CRTAC1 DBX2 DEFB121 DIP2C DLK1 DPPA4 DPY19L1 EBF1 EBF2 ECHDC2 EMP2 ESR1 FBXO47 FGF22 FIBIN FILIP1 FUCA1 GLI2 GLIPR1L2 GLT1D1 GPR25 GREB1 GREM2 GRM4 H4C13 HBA2 HLA-DRA HOXA5 HOXD10 HSF5 HSPA4L IGLON5 ITGBL1 ITPR3 KBTBD11 KCNG2 KCNK3 KCNV1 KDM4A KDM5B KLHDC7B KLHL29 KLHL40 KLHL8 LDAH LIMS1 MARCHF11 MAST1 MC3R MMADHC MYOM2 MYT1L NDUFAF1 NECAB2 NEURL1 NFE2L3 NOM1 OR4A16 PABPC3 PCDHB11 PCDHB16 PCDHB4 PCDHB6 PCDHB7 PDGFRA PIEZO2 PLEKHH3 PRDM2 PRR23C PTH1R QTGAL RBMXL2 REEP3 RPH3AL RPS6KA2 SCNN1G SDAD1 SERINC5 SIM1 SLC67A2 SLC7A14 SLC9A3 SMYD1 SNRPF SOX9 SPATS2 SQLE STN1 TAAR5 TAS1R2 TCHH TIPE3 TMEM126A UBLCP1 UNC5A ZBTB45 ZFPM1 ZNF23 ZSCAN1
